Paper: PMC7269231 (part 3 of 3)
Source: Rummagene, which extracts columns of genes from supplementary tables. Genes are given as human symbols even where the study used another organism, and not in the table's order.

Column: pone.0233058.s001.xlsx-RADS34-Gene_refgene
Caption: with blood from same patient using MuTect2[13] and all variants were annotated using ANNOVAR[14] (**S1 Data**)  (XLSX)  Click here for additional data file
Genes (321): AADACL3, ABCA12, ABCA6, ABHD2, ACADVL, ACSL5, ADCY7, ADGRF1, ADGRL2, AFF1, AGBL3, ALMS1, AMOTL1, ANGPTL5, ANKRD30BL, ANKRD55, AP3B2, ARFGEF2, ARSB, ATAD2, ATOSA, ATXN3, BEGAIN, BHLHE23, BHLHE41, BLNK, BMP5, BMP6, BSN, BTBD7, C12orf43, C19orf18, C3, CACNA1D, CASP1, CASP3, CC2D2A, CCDC136, CCDC144A, CCDC88A, CCNB2, CCNYL1, CD84, CDH6, CDH7, CDKL4, CDON, CFAP54, CFI, CLN5, CMTM7, CNKSR2, CNOT1, CNTN1, COL11A1, COL22A1, COL24A1, COLEC12, COMMD7, COPZ2, COX20, CPEB3, CPS1, CRMP1, CSPG4, CSPP1, CTNNA2, CXCL5, CYBA, DAB2, DDX1, DDX17, DDX60, DGKB, DHX9, DIS3, DNAJB7, DNMT1, DNTTIP2, DOCK1, DPP10, DPY19L2, DRD5, DSG1, DST, DYRK1A, DZIP3, ECE1, EDRF1, ELMO1, ENKUR, EPHA5, ETFDH, FADS6, FAM107B, FAM135A, FANK1, FAT3, FBN1, FBXW7, FCGR3A, FCSK, FECH, FERMT2, FGF14, FKTN, FLNB, FLT4, FMNL2, FRMD6, FRYL, FSIP2, FUS, FZD2, GAA, GAL, GALNT17, GBF1, GIGYF2, GOLGA6D, GRM5, GUCY2C, HDDC3, HEATR5A, HID1, HIP1R, HK1, HNRNPDL, ICE1, INTU, IPO7, IQCF5, ITGA6, ITGB6, KANSL1, KANSL1L, KASH5, KIF23, KLHL1, KMT2A, KMT2C, KRT2, KRT86, KRTAP4-9, LAMA2, LDLRAD3, LFNG, LRPPRC, LRR1, LRRN1, LRRN3, MAP1A, MAP3K7CL, MAP4K5, MATCAP2, MBD3L2, MBOAT2, MCF2, MDGA2, MED25, MFSD6, MGAM2, MIA2, MIB2, MN1, MRPS22, MUC12, MUC4, MYCN, MYO5B, MYPN, MYRF, NAA16, NAP1L3, NASP, NCKAP1, NEDD4, NEURL1, NLRP2, NLRP5, NOL9, NPAS4, NR1H4, NSD2, NSUN7, NUP214, NUP98, OBI1, OBSCN, OR2M5, OR2T27, OR4B1, OR51S1, OR5D18, OR5L2, ORMDL2, OSBPL8, OSMR, OTOP1, PABPC3, PANX2, PBX4, PCDH15, PCDHGB1, PCF11, PCYOX1, PDE6C, PDZD2, PEPD, PI15, PKHD1L1, PLCD4, PLCL2, PLOD3, PLPP4, POLR2G, PPA2, PPP1R36, PRAMEF1, PRDM15, PRKAG3, PRKAR1A, PRRG3, PRSS12, PSMD1, PTCH1, PTPRR, PZP, RAB28, RAD54B, RASGEF1A, RDH12, REDIC1, REEP2, RHBG, RHOT2, RNF145, RNF17, RNF40, ROCK2, RPE65, RPGRIP1L, RPSA2, RPUSD4, RSF1, RTP4, RYR2, SAXO2, SCARF2, SDHC, SERPINB8, SERPINF1, SETX, SGCD, SI, SIKE1, SIL1, SLC25A40, SLC32A1, SLC39A6, SLC6A15, SLC9C1, SLCO1B1, SMAD2, SMAP1, SMG6, SMIM19, SMPD2, SNRK, SNX1, SP140, SPARCL1, SPTB, SSR3, STAG3, STAR, STK11, STRN, SUPT4H1, SVIL, TAAR2, TAS2R31, TBC1D4, TBL1XR1, TBX5, TECTA, TMC1, TMEM232, TPTE2, TRIM48, TRPA1, TRPM3, TRRAP, TSPAN3, TSPAN8, TSSK6, TTK, TTN, TXNDC16, UBTF, UGT2B10, UPP2, URI1, USP29, USP7, WAC, WDR93, XIRP2, XRN1, XRRA1, ZDBF2, ZFX, ZKSCAN3, ZNF236, ZNF354C, ZNF461, ZNF648, ZNF717, ZNF765, ZNF823, ZSCAN1

Column: pone.0233058.s001.xlsx-RADS36-Gene_refgene
Caption: with blood from same patient using MuTect2[13] and all variants were annotated using ANNOVAR[14] (**S1 Data**)  (XLSX)  Click here for additional data file
Genes (184): ABLIM2, ADAM12, ADAM9, ADGRG4, ADGRV1, AIMP1, AK2, ANKRD26, AP4E1, APAF1, AQP7, ATP10B, ATP4A, ATP6V1B2, ATP9A, ATXN3L, AVL9, BIN1, BMPR2, C1QL4, CABLES1, CACNA1A, CASP8, CCDC198, CD36, CD5L, CDC6, CDH3, CDH8, CFHR5, CLDN20, CNGB3, CNN3, CNTNAP2, COG5, COL4A4, COX7A1, CTBS, DCAF12L2, DEFB128, DENND11, DLG2, DMGDH, DNAAF1, DNAJA4, DOCK3, DOCK4, DTX2, EFR3B, EPHA7, ESPN, EYA1, F5, FAM185A, FAM209A, FAM227A, FANCM, FAT2, FBP1, FGF23, FMN2, FN1, FRG1, FTMT, GATM, GGTLC2, GLYATL3, GPR22, GRIN3A, GSTM1, HAUS8, HENMT1, HERC2, HFM1, HIRA, HOXA10, IFNGR2, IKZF2, IL38, INTS1, INVS, ITSN1, KDM4C, KDM6B, KMT2C, LAMA1, LAMA2, LOC391322, LONRF2, LRP2, LRRIQ4, MAML2, MAOB, MEDAG, MGAM, MID2, MMP2, MROH8, MSH4, MT1F, MTTP, MUC16, MUC19, NAP1L1, NBPF1, NBPF20, NCOA6, NDUFA9, NMNAT2, NMRK1, OR13C2, OR2M2, OR4S1, OR5H14, OR8B4, OTOGL, PABPC3, PALLD, PCM1, PDE8B, PGAP1, PKHD1, PKP2, PLEC, PLEKHF2, PMFBP1, PPP1R16B, PRSS23, PSAP, PZP, RASA1, RBBP6, RGSL1, RIMS1, RO60, RPSA, RRP1B, SCNN1D, SDHAF2, SHC2, SLC25A22, SLC26A3, SLC2A14, SMURF2, SOAT1, SPATA7, SPTBN1, STXBP5, SYNGAP1, TANC1, TC2N, TDG, TDRD5, TEX15, TMEM191C, TMEM213, TP53, TPSG1, TPTE, TRIM48, TTN, U2SURP, UBE2V2, UGT2B28, UMPS, UPF3A, USP17L7, USP6NL, UTP6, VWA3A, WASHC4, WDR49, WDR87, WDR97, WIPF1, WNK1, ZBTB44, ZDHHC21, ZNF208, ZNF492, ZNF518B, ZNF676, ZNF717, ZSCAN31

Column: pone.0233058.s001.xlsx-RADS37-Gene_refgene
Caption: with blood from same patient using MuTect2[13] and all variants were annotated using ANNOVAR[14] (**S1 Data**)  (XLSX)  Click here for additional data file
Genes (325): ABCC11, ABRAXAS1, ACAN, ACLY, ADD2, ADGRL2, ADK, ADSS1, AHR, AKAP7, ALB, ALDH1L1, ALDH6A1, ALG9, ALPK3, ALS2, ANAPC1, ANO5, APC2, APCS, ARCN1, ARFGAP3, ARSG, ASAH1, ASCC3, ASTN2, AUTS2, BCAS3, BCL11A, BDH1, BIRC6, BMPER, BRAF, C12orf56, C1orf185, C7, CA13, CACNA1E, CAMSAP3, CAPZA1, CARS1, CASP8, CAT, CD4, CDH11, CDH8, CDK20, CDK5RAP2, CEP83, CEP95, CETN1, CFAP69, CFAP70, CFHR4, CLCN7, CNKSR3, COL11A1, COL19A1, COL22A1, COL24A1, COL28A1, COL9A1, COQ8A, CPE, CRB1, CREBBP, CRISP2, CTNNA2, CTNNA3, CUBN, CYB561, CYP21A2, CYP27B1, CYRIB, DCAF4, DCDC1, DDX10, DDX50, DECR1, DLGAP1, DMD, DNAH17, DNAH5, DNAJB14, DOCK3, DOCK6, DPP6, DYNC1I2, EBF1, EHMT1, EIF4B, ELN, ELP3, EPHA1, EPHA7, EPHB2, ERBB4, ERC2, ERCC2, ERGIC2, ESR1, FAM194C, FAM20A, FAM76B, FAM81B, FBXO11, FBXW7, FCAR, FERMT1, FHIP2A, FLVCR1, FMO1, FNBP4, FRAS1, FRG1, GALNTL6, GAP43, GATM, GFRA1, GIPC2, GLDC, GMDS, GPC4, GPX3, GRHPR, GRIK3, GRIN2D, GSG1L2, GSTP1, GUCA1C, HADHA, HBD, HEATR6, HEXD, HNRNPM, HYCC1, IFT38, IGF1R, IKBIP, IMPA1, INTS3, IPO7, IQCN, ITGA1, ITGA4, ITGAV, ITSN2, KAT6B, KDM1B, KEAP1, KICS2, KIF11, KIF26B, KIR3DL1, KMT2A, KMT2C, KPRP, KRT5, KRTCAP3, LEO1, LEPR, LRP1B, LRP2, LUM, MAGI2, MAP2K6, MARK3, MEF2D, MEI1, MICALL1, MINDY3, MITF, MKLN1, MME, MMRN1, MOS, MRPL37, MS4A8, MTFR1L, MTSS1, MUC13, MUC16, MUC6, MYH11, MYH13, MYO16, NAALAD2, NBAS, NCAM2, NCAPH, NCOA2, NDUFA5, NHEJ1, NHSL1, NKAIN3, NOP14, NOTCH1, NOX3, NPVF, NRXN1, NT5E, NXPE2, OCA2, OR4C3, OR52N1, OR6C76, PDAP1, PDCD2, PDP2, PEX5L, PGM1, PHF3, PIK3CA, PLCXD3, PLEKHA5, PLGLB2, POTEA, POTEH, POTEJ, POTEM, POU3F3, PPM1B, PPP1R16A, PRG3, PRPF3, PRTG, PSME4, PTCH1, PTPRB, PTPRD, PTPRG, PTPRT, PYGO1, RAB3GAP2, RAB3IP, RALGPS1, RBM15, RECQL, REV3L, RLF, RMDN1, ROBO1, ROBO2, RPS12, RRAGC, SDAD1, SEL1L, SELENOT, SERGEF, SERPINE3, SETD2, SF3A1, SLC10A4, SLC13A1, SLC22A15, SLC25A12, SLC26A4, SLC4A8, SLC6A1, SLC9C1, SLC9C2, SLCO1B1, SLFN5, SMARCE1, SMIM23, SNX19, SNX29, SOX5, SPACA4, SPEN, SPINT2, ST18, STAB1, STAP1, STIL, STK38L, STOX2, STX7, STXBP5L, SUCLG1, SYTL2, TANGO6, TBC1D19, TENT2, THADA, TLCD1, TM9SF2, TMEM108, TMEM135, TNPO1, TNR, TP53BP2, TPTE, TRA2B, TRIP10, TTC3, TUBGCP5, UBN1, UBN2, UNC13A, UNC79, UNCX, USH2A, UTRN, UXS1, VAPB, VIP, VN1R5, VWCE, WASL, WDFY2, WWC1, XYLT1, ZEB1, ZNF420, ZNF438, ZNF486, ZNF600, ZNF629, ZNF717, ZNF735, ZNF782, ZRANB1, ZW10, ZZEF1

Column: pone.0233058.s001.xlsx-RADS39-Gene_refgene
Caption: with blood from same patient using MuTect2[13] and all variants were annotated using ANNOVAR[14] (**S1 Data**)  (XLSX)  Click here for additional data file
Genes (124): AASDH, ADGB, AJM1, AMACR, ANKRD36C, APOL1, ARX, BCL2L13, BCR, BMS1, BTD, C11orf97, C6orf141, CAMKMT, CASP5, CASP8, CASP8AP2, CDRT4, CHMP1B, CMC2, CPEB3, CTNNA1, DESI1, DHRS4L2, E2F3, ECM1, EFNB2, EGLN1, EYS, FAM193B, FBXO3, FLG, FOLH1, FOSL1, FOXO3, FSD1L, GMNC, GNPTAB, GPR32, HERC2, HHAT, HNRNPU, IDE, IDO2, IGSF21, ISOC1, ITGA2, KRT12, LEPR, LILRB4, LRAT, LRRK2, MAPK1, MED14, MERTK, METTL17, MFAP5, MTERF2, MUC6, MYO3A, NAAA, NBEA, NEMF, NF1, NRDE2, NUBP1, NUSAP1, OR2T27, OR4C3, ORC1, PAMR1, PARP4, PCDH15, PCDHB1, PDE8B, PDZD2, PLEKHA4, PLEKHD1, POLA1, POMT2, PPFIA2, PPT1, PRCC, PTPRK, PTPRR, QRFPR, QRICH2, RASSF6, RBM27, RC3H2, RELN, REV1, RNASE13, RNF216, RNGTT, SEMA3D, SEPSECS, SHISA2, SHROOM4, SLC23A3, SLC38A10, SLC5A12, SOCS7, SPTAN1, SUCLG1, SV2C, SYNE1, TAC1, TFB2M, TGFBRAP1, TM7SF2, TP53, TPTE2, TRMU, TTC7B, WDR64, ZFR, ZMYM6, ZNF266, ZNF385C, ZNF557, ZNF572, ZNF704, ZNF99

Column: pone.0233058.s001.xlsx-RADS40-Gene_refgene
Caption: with blood from same patient using MuTect2[13] and all variants were annotated using ANNOVAR[14] (**S1 Data**)  (XLSX)  Click here for additional data file
Genes (243): ABCA13, ABCA7, ABCD3, ABI3BP, ABRA, ACY3, ADAMTS10, AEBP1, AKAP4, ALG14, ALPP, AMZ2, ANKRD42, ANKRD46, ANKRD6, ANKUB1, APLP1, APOH, ARHGAP24, ARHGEF28, ATP1A3, ATP1B1, ATP6V0A4, ATP8A1, BAGE, BAZ1B, BCLAF1, BHMT, BIN2, BMPR2, BRPF1, C9orf43, CACNA1H, CAPN10, CCDC8, CCN2, CD2AP, CDC25B, CDC42BPG, CDC73, CEP41, CFAP100, CFAP210, CFAP74, CFL2, CHODL, CLASRP, CLVS1, CMPK1, CNTNAP3, COBLL1, COL11A1, COL9A1, CREB3, CSMD2, CUL4B, CYP27A1, DAB2, DACH2, DCHS2, DCTN5, DDX1, DENND1C, DEPDC5, DHX35, DIAPH3, DLAT, DMBX1, DMP1, DNAH14, DNAI1, DOCK2, DPP9, DPY19L4, DPYSL5, DYNC2H1, ELAC2, EP300, ETV7, EVC, F5, FAAH2, FAF1, FHIP1A, FRMD3, FYB2, GABPB2, GALNT8, GFRA3, GIGYF2, GIN1, GLI1, GPER1, GRK4, GSDME, GTF2H1, GTF3C3, HELZ2, HOXC10, HOXD13, HTRA1, INSYN1, ITGA11, ITGB3, JMJD1C, JUNB, KIAA1549, KLHL42, KLHL5, KLRC3, LAMA1, LAMB4, LARS1, LDHA, LEMD3, LIN37, LRP12, LRP1B, LRRC8C, LRTM3, LYST, MAGI2, MAGOHB, MAL, MDGA2, METTL24, MGA, MIX23, MME, MPHOSPH9, MPP7, MRNIP, MROH2B, MRPL1, MTRR, MYLK2, MYO1H, MYOM2, MYRFL, NBPF1, NCOA1, NF1, NIPBL, NKAIN4, NOA1, NOBOX, NOTCH2, NPHS2, NRN1, NUP153, OR10J5, OR13C3, OR2AP1, OS9, OSBP, PAK3, PCDHA3, PCLO, PDHA2, PHF8, PKHD1L1, POM121, PPM1H, PPP1R12A, PPP2R5B, PRDM9, PRTG, PSMC1, PSME4, PSTPIP2, PTBP1, PTEN, PTPRC, PTPRD, RANGAP1, RASA1, RC3H2, RCHY1, RGS6, RLIG1, RMI1, RNASE13, RNF14, ROCK2, RPS12, SACS, SBF1, SERPINE2, SH3BP2, SHROOM4, SKAP1, SKAP2, SKIL, SLC11A2, SMARCAD1, SMC4, SNX19, SNX8, SON, SPINK6, SPO11, SPPL3, SPRED1, SRRM2, ST8SIA1, STK40, SUN3, TAF2, TBC1D31, TBL1XR1, TCF12, TFB1M, TGFBR1, TICRR, TM9SF3, TMPO, TMPRSS11E, TNS2, TP53, TPD52L1, TRAPPC9, TRMT9B, TTC39B, TTF1, TTN, TYRP1, UBR1, USP7, UST, UTP25, VDR, VWA3B, VWDE, WASHC2C, WIF1, XRCC5, XRN1, YWHAZ, ZBTB10, ZNF248, ZNF426, ZNF467, ZSWIM6

Column: pone.0233058.s001.xlsx-RADS42-Gene_refgene
Caption: with blood from same patient using MuTect2[13] and all variants were annotated using ANNOVAR[14] (**S1 Data**)  (XLSX)  Click here for additional data file
Genes (147): ACTN2, ADAMTS16, ADAMTS5, ADGRF5, AFAP1L2, AGA, AHR, ALDH1A3, ANKRD36, ANKRD36C, AP3B1, ARHGAP42, ARHGEF37, ATP8A1, B4GALT4, BAZ1B, BCLAF1, BLOC1S2, BMPER, BMS1, BPIFC, C10orf88, C14orf39, CCDC172, CCDC88C, CD2AP, CDHR1, CDK17, CDKL5, CEP162, CFAP58, CHORDC1, CHRNA6, CLCN5, COL28A1, CPB2, CPXM2, CRIM1, CYP11B1, CYP21A2, CYP7B1, DEFB118, DNAH1, DOCK4, DOCK5, DOP1A, EPHA5, ERBB3, ERBB4, ETNPPL, FABP5, FAM135B, FAM204A, FANCD2, FAS, FASTKD5, FAT1, FGG, FLNB, FLT3, FOXP2, FSD1L, GFRAL, GNRHR, GOLGA6L6, GRIK2, HECW1, IGF1, IL1RN, INTS12, JAM3, JCHAIN, KALRN, KIF7, KMT2C, LARP7, LPA, LRP2, MCMBP, MDGA2, METTL17, MTMR7, MUC6, MYH7, MYPN, NANOG, NCOA7, NEO1, NLGN4Y, NOP14, OR2Y1, OR4L1, PCLO, PHIP, PIK3R4, PLCB1, PLCE1, PLEKHB2, PNPLA8, PPA2, PPP4R3B, PRKN, PTPN21, RAD50, RALGAPB, RANBP3L, RGS20, RXFP2, RYR2, SEC11A, SEMA3D, SFXN4, SHPRH, SI, SMPD4, SOD2, SPAG16, SPINK5, SRP19, ST8SIA2, STK10, STON2, STRBP, SYCP2, SYNJ1, TAF2, TAF5L, TAS2R46, TDG, TEX13A, TG, TMEM161B, TMEM260, TNPO1, TRPS1, TTN, UBR1, UBR7, UGGT2, UNC5C, WDR17, WDR72, XIAP, XPO7, ZNF138, ZNF502, ZNF717

Column: pone.0233058.s001.xlsx-RADS43-Gene_refgene
Caption: with blood from same patient using MuTect2[13] and all variants were annotated using ANNOVAR[14] (**S1 Data**)  (XLSX)  Click here for additional data file
Genes (376): ABCA3, ABCA9, ABITRAM, ACTN2, ADAM2, ADAM7, ADAMTS17, ADARB2, AGO3, AHNAK, AKAP9, ALDOA, ALG10, ALG14, ALPK2, AMPH, ANKRD24, ANKRD36, ANKRD36C, APBA2, APC, APPL1, ARHGEF4, ARID2, ARL4A, ARNT, ATP11C, ATP7B, ATP8B2, ATXN7L1, BCAS1, BICD1, BLNK, BMAL2, BMPR2, BRD10, C10orf67, C10orf71, C8orf34, C9, CADPS2, CALCR, CAMK4, CASP4, CCDC102B, CCDC170, CCDC18, CCDC186, CCDC77, CCDC88A, CCSER2, CD163L1, CD276, CD2AP, CD40, CDCP1, CDH7, CELSR3, CEP170, CERT1, CFAP46, CFHR1, CIT, CLEC4E, CLMP, CLN3, COA3, COL14A1, COL19A1, COL24A1, COL4A5, COL5A1, COL6A2, CORO1C, CPEB3, CPNE8, CSMD1, CSMD2, CSMD3, CSNK2A1, CTNND2, CXADR, CYP11B2, DBT, DCLK1, DCTN1, DDX10, DDX42, DDX60L, DEFB112, DGKI, DIAPH2, DMD, DMXL1, DNAH14, DNAH17, DNAJC2, DNAJC24, DOCK10, DYNC1H1, EFCAB11, EGF, EGFR, EME2, EPDR1, EPHA2, ERAP1, ERCC6, ERLIN1, ERO1B, ESD, ESF1, ETAA1, EXOC1, FAM177B, FAM221B, FAM76A, FANCD2OS, FAT1, FAT2, FBN1, FBXO5, FER, FIP1L1, FKRP, FRMD6, FRYL, FSTL5, GAB4, GAD2, GAREM1, GC, GEN1, GH2, GK, GPRC6A, GPSM2, GRIN2A, GRM5, GRM6, GTF3C1, GTPBP8, HERPUD1, HOOK3, HOXA9, HTR3E, ICOS, IDNK, IFT56, IFT80, IGDCC4, IL36A, IMPG2, INPP5J, INTS12, IQGAP1, IRF1, JHY, KANK1, KANK4, KATNB1, KCNJ13, KCNMA1, KCTD7, KHDRBS2, KIAA0319, KIAA1549L, KMT2B, KRT5, KRT72, KYNU, LAMA2, LAMA4, LARP7, LEF1, LHCGR, LIFR, LIPI, LOXHD1, LRP12, LRP1B, LRP2, LRP6, LRRC27, LRRC4, LRRC55, LRRC63, LRRFIP1, LTBP4, LUC7L3, LYG2, MACC1, MAGEC1, MAP4K5, MAP9, MARCKS, MDH1B, MED12L, MGAM2, MIA3, MID1, MIGA1, MOG, MORC1, MOV10L1, MROH2B, MTMR7, MUC19, MX1, MYO5A, MYO9A, NAA35, NADSYN1, NBEAL1, NCAM2, NCOR1, NEK10, NIPBL, NLE1, NOL11, NPHS1, NR1H3, NTRK3, NUDC, OCA2, OPA1, OR4C15, OR52J3, OR5H6, OR5K2, OSBPL5, OXA1L, PABIR2, PAPOLG, PAPPA2, PARL, PCDHA4, PCLO, PCNX2, PDE1A, PDE3A, PDE4DIP, PDE7B, PDE8B, PER2, PFN2, PINX1, PLA2G7, PLEKHG1, PLG, PLRG1, POMC, POTEE, PPP1R3A, PRRT3, PRTG, PSG7, PTGER3, PTPRG, PTPRH, PTRH1, RAI1, RANBP17, RARS2, RASIP1, RASSF6, RBBP6, RBBP8, RERG, REXO2, RFESD, RFX7, RNF180, RNFT2, ROS1, RPGR, RPL6, RRM2B, RRP12, SCAMP3, SCEL, SCN7A, SEMA3E, SERPINB10, SERPINB13, SGCE, SHROOM3, SI, SIL1, SLC10A2, SLC13A1, SLC17A2, SLC22A6, SLC25A26, SLC25A52, SLC35F1, SLC44A3, SLCO1B3, SLK, SLX9, SMYD3, SOX11, SOX4, SP100, SPOP, SPTA1, SPTBN1, SRCAP, SREBF2, SRGAP1, STAT3, STK10, STK31, STK33, STRC, SUGT1, SYCP2, SYNE2, SYT1, TBC1D15, TBK1, TBL1XR1, TCEAL4, TCTN2, TDRD1, TEAD1, THBS4, TJP2, TMEM116, TMPRSS3, TMT1B, TNFSF15, TNNI3, TNRC6A, TRDN, TRIM49B, TRIM60, TRIP12, TRMT10A, TSPAN11, TTC14, TTN, TTYH1, TULP2, TXNDC16, UBA6, UBE4B, UBQLN2, ULK2, UMPS, UNC93B1, USO1, VCAN, VIL1, VPS13C, VPS37A, VWF, WASHC5, WDFY4, WNT2, XKR4, YAF2, YLPM1, ZAP70, ZCCHC13, ZCWPW1, ZFP36L2, ZMYM5, ZNF112, ZNF175, ZNF333, ZNF480, ZNF595, ZNF708, ZNF844, ZSWIM5

Column: pone.0233058.s001.xlsx-RADS45-Gene_refgene
Caption: with blood from same patient using MuTect2[13] and all variants were annotated using ANNOVAR[14] (**S1 Data**)  (XLSX)  Click here for additional data file
Genes (120): ABCA5, AHNAK2, ANAPC1, APLP2, ARMC10, ATP10A, ATP11A, BCORL1, BLK, BLM, BMS1, BNIP1, C1QL2, C22orf42, C2CD2, C6, CACHD1, CBS, CCDC177, CCDC66, CCSER1, CDC27, CDH13, CDH18, CDK11B, CERK, CHIA, COL24A1, COL6A5, COL9A1, COL9A3, COPG2, CRIPTO, CYBB, CYP19A1, CYP21A2, CYP2C9, DCC, DHX37, DLAT, DNAH11, EIF5B, ELAC2, EPS15, ERLIN2, FAS, FAT1, FLG, FOXA2, FTH1, GARRE1, GJA10, GRM7, HUS1, HYDIN, IDO2, IGLL1, IP6K3, KRTAP5-4, LDB3, LPA, LRRC74B, MDM4, MED13, MGAM, MPHOSPH10, MPP4, MTHFD1L, MUC16, NBPF1, NDUFS4, NPIPB4, NUP188, NUP98, OR1L6, OR2T4, OR52K2, OR8G5, PAGE2B, PATJ, PCDH11Y, PCDHB2, PDE8B, PHF3, PLEKHA5, PLXNC1, POLR2D, PPFIA2, PRDM9, PRELID2, PSG2, PTBP2, RBM6, RBMS2, RBMXL2, SCEL, SP110, SPATA31D1, SRGAP3, ST7L, TBC1D2B, TDG, TFB1M, TG, TJP1, TP53BP1, TPH1, TRPA1, TRPM7, TTLL10, UBA6, UPF3A, VEPH1, VPS13B, VPS37A, YBX2, ZBTB16, ZDHHC5, ZNF528, ZNF717

Column: pone.0233058.s001.xlsx-RADS47-Gene_refgene
Caption: with blood from same patient using MuTect2[13] and all variants were annotated using ANNOVAR[14] (**S1 Data**)  (XLSX)  Click here for additional data file
Genes (527): AADAT, AAK1, AARS1, ABCA1, ABCA6, ABCA7, ABCB4, ABCD2, ABCG1, ABLIM1, ABLIM2, ABR, ABRAXAS1, ACSL1, ACSS2, ADAMTS14, ADAMTSL3, ADCY2, ADGRB1, ADGRV1, ADRB1, AFG2A, AGAP6, AGBL3, AHR, AHRR, AJM1, ALDH6A1, AMOT, ANAPC1, ANKRD23, ANKRD30A, ANKRD36B, ANPEP, AP3B2, AP4E1, APOBR, AQR, ARHGAP35, ARHGEF28, ARHGEF6, ASAP2, ASCC3, ASPH, ASXL2, ATG14, ATP23, ATP2B1, ATP2C1, ATP8A1, ATRX, ATXN1, AUP1, BAG5, BBS1, BICC1, BICRA, BIN3, BLK, BLTP1, BMPR2, BNIP3, BRDT, BRIP1, C1QTNF2, C1QTNF5, C1orf56, C1orf87, C2CD4A, C8orf89, C9orf85, CAD, CAND1, CAPN14, CAPZA1, CASP8, CASQ2, CC2D1A, CCDC122, CCDC124, CCDC34, CCDC90B, CD55, CDC23, CEBPZ, CEP120, CEP162, CEP295, CES5A, CGB1, CHEK2, CHMP5, CHP1, CHRAC1, CHST13, CHST7, CHUK, CILP, CIMIP4, CLCNKB, CLDND1, CLOCK, COA8, COIL, COL20A1, COL24A1, COL3A1, COL6A5, COL6A6, COL9A2, CP, CPNE8, CRYBG3, CSN1S1, CSNK1G1, CTDNEP1, CUL4B, CYFIP2, CYP19A1, CYP2C9, DACH2, DAP, DCDC2, DDX10, DDX55, DEAF1, DENND2A, DEPDC5, DGKH, DIAPH3, DISC1, DMD, DMGDH, DMXL1, DNAH5, DNMT3B, DR1, DRC9, DROSHA, DYNLT2B, DYNLT3, ECE2, EFTUD2, EIF2AK4, EIF4G3, ELK3, ELMOD3, EPHX4, ERBB2, ERCC6, ERGIC3, ERICH2, ERMP1, ESRRB, EVI2B, EVI5L, EXOC7, EYS, FAM124B, FAM20A, FAM3B, FANK1, FASTKD4, FAT1, FBXO47, FBXW7, FGD2, FGD6, FGF13, FHIT, FLNA, FNIP1, FOCAD, FRA10AC1, FREM2, FSHR, FTO, FUS, FZD2, GALK2, GANC, GATA2, GGT7, GLDC, GOLGA2, GOLGA6L22, GOLGA8T, GON4L, GORAB, GPC6, GPD2, GPR151, GRIK3, GRIN3A, GRWD1, GSN, GUCA1C, GUCY1A1, GXYLT1, GYPB, H2AC4, H3C2, HLA-DQB1, HMCN1, HMCN2, HMGB3, HMGCLL1, HNRNPDL, HPSE, HRG, HRNR, HS3ST2, HSPG2, IGFN1, IKBKB, IL16, IL1B, IL23R, IMMT, INO80D, INPP4B, IPO4, IPO7, ISX, ITGA2B, ITGAE, ITPR2, JAK1, KDM5B, KIF15, KIF1A, KIF21B, KIF5A, KIRREL3, KLHL20, KLHL4, KMT2C, KMT2D, KNTC1, KRT5, L2HGDH, LHX9, LOXL4, LRCH3, LRP2, LRPPRC, LRRC37B, LRRC74A, LRRK2, LRRTM1, LSMEM1, MACF1, MAGEC3, MAMLD1, MAP6, MARF1, MAST4, MBD5, MCM4, MCTP1, MEGF10, MEGF8, METAP1D, MGAT2, MICAL3, MIER2, MLXIP, MMAB, MME, MMP10, MNAT1, MORN1, MRC1, MRGBP, MRPL3, MTTP, MUC16, MYCBPAP, MYH14, MYO1H, MYT1L, NALCN, NBPF1, NBPF20, NCBP3, NDUFB7, NECAB1, NEK7, NKX2-2, NOD1, NPM1, NR1H3, NR1I3, NR3C2, NRAP, NSRP1, NUP210L, NUP93, OBSCN, OFD1, OGFOD1, OPHN1, OR10J5, OR10T2, OR1L4, OR2T33, OR52N1, OR5T1, OR8B3, OSBPL3, OSTC, OTOA, OTUD5, OXNAD1, P4HA3, PA2G4, PALD1, PAPLN, PARD3B, PARL, PCDHGC3, PCSK6, PDCD11, PDE10A, PDE9A, PDXDC1, PDZRN4, PFKFB4, PFKP, PGAP3, PHF14, PHKA2, PHRF1, PIK3C2G, PIK3CA, PIN1, PITX1, PIWIL3, PKDREJ, PLAC9, PLCH1, PLD5, PLEC, PLEKHH2, PLXND1, PM20D2, POLDIP3, POSTN, POTEM, PPP1R14B, PPP1R36, PPP1R7, PPP3CB, PRAMEF1, PRDM12, PRDM6, PREPL, PRKAR2B, PROM2, PRPF31, PRSS12, PRUNE2, PSAP, PSME3, PTGER3, PTPN9, R3HDM1, RABGAP1L, RACGAP1, RADIL, RANBP2, RASA2, RBM12, RBM25, RBM26, RBM27, RBM3, RFWD3, RGPD4, RIMS1, RIMS2, RNF212B, RNF40, ROR1, RPAP3, RPL10L, RPL3, RPRD2, RPS19BP1, RPUSD4, RTL1, RTL4, RTN4R, RUNDC3B, RUNX1T1, RYR2, RYR3, SAFB, SAMSN1, SBDS, SBNO2, SCN4B, SDAD1, SDHA, SEMA3E, SEMA4A, SERINC1, SETD2, SFRP1, SHROOM2, SIK2, SIM1, SLC14A1, SLC22A2, SLC2A10, SLC30A6, SLC39A6, SLC4A1, SLC6A19, SLC9B1, SLCO4C1, SLFN13, SLITRK2, SMARCA4, SMCHD1, SMYD4, SNAPC3, SNX21, SOX5, SOX8, SP100, SPATS1, SPDL1, SPHKAP, SRPX, SRPX2, SSBP2, ST8SIA1, STAT1, STEEP1, STING1, SUSD1, SVEP1, SYNC, SYNE1, SYNE2, SYTL4, TAF2, TAF7L, TANC1, TAS2R8, TASP1, TBCD, TBX15, TENT4B, TET1, TEX2, TFRC, TG, TIMP2, TM9SF4, TMEM135, TMEM87A, TMEM94, TMX1, TNFRSF10B, TNK2, TNRC18, TNRC6A, TOP1, TOP2B, TP53, TPTE, TRERF1, TRHR, TRMT61B, TRPV1, TRRAP, TTC38, TTN, TUBGCP4, UBA6, UBAP2L, UBE2K, UBE2Q2, UBIAD1, UBR1, UBR4, UGT2A3, UNC13B, UNC80, UNKL, UROS, USO1, USP37, VPS33A, VTI1B, VWC2L, WDR1, WDR17, WDR62, WDR90, WEE1, WFDC8, WNK3, WNK4, YAE1, YES1, YTHDF1, ZC3H6, ZFYVE16, ZGRF1, ZIC2, ZMYM4, ZNF106, ZNF221, ZNF226, ZNF280A, ZNF292, ZNF469, ZNF546, ZNF592, ZNF674, ZNF705A, ZNF844, ZNF99, ZSWIM8

Column: pone.0233058.s001.xlsx-RADS52-Gene_refgene
Caption: with blood from same patient using MuTect2[13] and all variants were annotated using ANNOVAR[14] (**S1 Data**)  (XLSX)  Click here for additional data file
Genes (343): ABCB5, ABCF3, ABL1, ACACA, ACLY, ADAM9, ADAMTS20, ADAMTS9, ADCY6, ADCYAP1, ADGB, AEBP1, AGAP6, AHSP, AKNA, AMY2A, ANKRD11, ANKRD24, ANKRD26, ANKRD35, ANKRD36, ANKRD36C, ANO10, ANO4, AOAH, AP4M1, APPL1, ARC, ARFGEF2, ARHGAP45, ARHGEF12, ARHGEF38, ARL17A, ARMC2, ASXL1, ATM, ATP11A, BCLAF1, BMP5, BRAF, BUB1B, C10orf71, C14orf93, C5, CA5B, CACNA1E, CACNA1S, CADPS2, CALML4, CAPSL, CCDC110, CCDC141, CCDC178, CCDC27, CD40LG, CD6, CDC40, CFAP299, CHID1, CHRM1, CHUK, CLCA1, CMYA5, CNTNAP3, COL22A1, COL5A1, COL6A1, COL6A3, COPS8, COX18, CPVL, CR1, CSMD3, CSPG4, CTBP1, CUBN, CUL9, CWF19L1, CYP21A2, CYP24A1, CYP4X1, DACH1, DAPP1, DDX11, DENND1C, DLST, DMBT1, DNAH3, DNM2, DOCK3, DPH2, DPPA4, DPYSL4, DTHD1, E2F8, EBLN1, EEF1G, EFCAB13, EGR1, EIF3H, EIPR1, EML6, ENAM, ERMARD, EXOC4, EZHIP, FAF1, FAM169A, FAM47A, FANK1, FBXO7, FBXO9, FBXW10, FERMT1, FFAR3, FHIT, FLRT1, FLT1, FLVCR1, FMO4, FN1, FRAS1, FREM1, FRMPD2, G3BP2, GARIN1B, GARNL3, GFM1, GLDC, GMNN, GNAT2, GOLGA8H, GON4L, GPR139, GPR183, GPSM2, GSAP, GSTM5, GTF2F1, H2AC1, HERC3, HFM1, HLCS, HMG20B, HMGN3, HSD17B7, HSPBAP1, HTATSF1, HYCC1, ICE1, ICOSLG, IL36A, IL7R, IRF2, IRX2, KAT6B, KCNH7, KCNQ5, KDM3B, KEL, KIR2DL3, KIT, KMT2C, KRT6B, LAMA1, LPIN1, LRP12, LRRN1, MAP3K14, MAP6, MED12, MEF2C, MMS22L, MOSMO, MPO, MROH8, MS4A6A, MSH3, MTMR4, MTRF1, MTSS1, MUC16, MUC5AC, MUC5B, MUC6, MYCT1, MYH15, MYL1, MYO1D, MYOM1, NAALADL2, NAGLU, NBPF8, NEBL, NFKBIB, NIPBL, NMNAT3, NOL4, NOMO1, NOX1, NR1H4, NSF, NUP42, OIT3, OPA3, OR10G9, OR13C5, OR1S2, OR2T4, OR52A5, OTOGL, OXCT1, PABPC1, PARN, PBRM1, PCDH11Y, PCDH15, PCDHA3, PCDHB10, PCDHGA12, PCDHGA2, PCDHGA8, PCDHGC3, PDE3A, PDE4D, PDS5A, PDZD2, PGAM1, PGLYRP3, PHTF1, PICALM, PIGO, PIK3C2A, PIK3CA, PLCB1, PLEKHA5, PLEKHG4, PLIN4, PMFBP1, PMS2, POLR3A, POM121, POTEC, POTEG, PPARGC1A, PPP1R15B, PREX2, PRKAR1A, PRKCI, PRPF6, PRR23C, PSTK, PTPRO, PTPRT, RAB6C, RALGAPA2, RAPGEF1, RASEF, RBBP6, RFC2, RFPL3, RGS21, RHEBL1, RPE65, RPS27L, RPS6KA4, RTEL1, SDK1, SEC14L4, SEC23B, SEC63, SELENOT, SEMA6C, SERPINE3, SGSM1, SHOC1, SIGLEC12, SLC17A5, SLC19A1, SLC35G6, SLC47A1, SLC47A2, SLC4A4, SLC5A9, SLC9B1, SNCAIP, SPATA31C2, SPTLC1, SRGAP1, STAG3, STING1, STK40, STRADA, SYNJ2, TAF2, TBC1D12, TBX20, TBX5, TCAF1, TDRD1, TET2, TFIP11, TMEM232, TMOD2, TMPRSS3, TMUB1, TOPBP1, TPP2, TPTE, TRAPPC13, TRIM51, TRPA1, TTLL5, TUBGCP4, UBXN4, UCK2, ULK2, USP17L10, USP17L15, USP38, VAMP1, VAPB, VILL, VPS13B, WASHC2C, WASHC5, WDR3, WDR45B, ZFYVE9, ZNF227, ZNF232, ZNF253, ZNF263, ZNF417, ZNF443, ZNF492, ZNF676, ZNF705G, ZNF804B, ZNF888, ZNF90, ZNFX1, ZSCAN31
